Paper: PMC5992393
Source: Rummagene, which extracts columns of genes from supplementary tables. Genes are given as human symbols even where the study used another organism, and not in the table's order.

Column: fimmu-09-01001.nxml--Complement_system-related_factor
Caption: ~80% of cases (41) through multiple strategies to evade innate and adaptive antiviral responses (4**2**)  HCV strategies to evade innate and adaptive immunity using complement system-related componentsC3C2C4C9C3 and C4MACC3 convertasegC1qR
Genes (5): C1QBP C2 C3 C4A C9
